Paper: PMC10009110 (part 2 of 4)
Gene lists read by software from the paper's tables and supplementary files (Rummagene). Names were converted to human gene symbols, whatever the organism studied; row order is not kept.

Column: Table_1.XLSX-Genes_no_dups_alphabetical-Unnamed_12; Table_1.XLSX-Genes_with_dups_alphabetical-Unnamed_12
Caption: and among those, 5% have ASD, 5% have intellectual disability, and 2.5% have epilepsy (**Supplementary Data**)  Click here for additional data file
Genes (360): DLGAP2, E2F1, E2F3, E2F4, E2F5, E2F6, E2F8, E4F1, EAF2, EARS2, EBAG9, EBF1, EBF2, EBF3, EBF4, EBP, EBPL, ECE2, ECEL1, ECH1, ECHDC2, ECHDC3, ECHS1, ECI1, ECI2, ECM1, ECM2, ECPAS, ECRG4, ECT2, ECT2L, EDA, EDA2R, EDAR, EDARADD, EDC3, EDDM3A, EDDM3B, EDEM1, EDEM2, EDF1, EDIL3, EDN1, EDN2, EDN3, EDNRA, EDNRB, EED, EEF1A1, EEF1A2, EEF1AKMT1, EEF1AKMT4, EEF1AKMT4-ECE2, EEF1D, EEF1E1, EEF1G, EEF2K, EEF2KMT, EEFSEC, EEIG1, EEPD1, EFCAB10, EFCAB6, EFCAB8, EFCAB9, EFCC1, EFEMP1, EFEMP2, EFHB, EFHC1, EFHC2, EFHD1, EFHD2, EFL1, EFNA2, EFNA5, EFNB1, EFNB2, EFR3A, EFR3B, EFTUD2, EGFL6, EGFL7, EGFL8, EGFLAM, EGFR, EGLN1, EGLN2, EGR3, EGR4, EHBP1, EHD1, EHD2, EHD3, EHD4, EHF, EHHADH, EHMT1, EI24, EID1, EID2, EID2B, EID3, EIF1AX, EIF1AY, EIF2AK1, EIF2AK4, EIF2B4, EIF2B5, EIF2D, EIF2S1, EIF2S2, EIF2S3, EIF2S3B, EIF3B, EIF3C, EIF3CL, EIF3D, EIF3E, EIF3F, EIF3G, EIF3H, EIF3J, EIF3K, EIF3M, EIF4A2, EIF4A3, EIF4E, EIF4E1B, EIF4E2, EIF4EBP1, EIF4EBP3, EIF4ENIF1, EIF4G1, EIF4H, EIF5, EIF5A, EIF5B, EIF6, EIPR1, ELAC2, ELANE, ELAPOR1, ELAPOR2, ELAVL1, ELAVL2, ELF1, ELF2, ELF4, ELF5, ELFN1, ELK1, ELK4, ELL3, ELMO1, ELMO3, ELMOD2, ELMOD3, ELN, ELOA2, ELOB, ELOC, ELOVL1, ELOVL2, ELOVL4, ELOVL7, ELP1, ELP2, ELP4, ELSPBP1, EMB, EMC2, EMC4, EMC6, EMC7, EMC8, EMC9, EMD, EME2, EMG1, EMID1, EMILIN1, EMILIN2, EML1, EML2, EML3, EML5, EMP1, EMP2, EMP3, EMX1, EMX2, EN2, ENAM, ENDOG, ENDOV, ENG, ENGASE, ENHO, ENKUR, ENO1, ENO2, ENO3, ENOPH1, ENOSF1, ENOX1, ENOX2, ENPP1, ENPP3, ENPP6, ENPP7, ENTPD2, ENTPD4, ENTPD6, ENTPD8, ENTR1, ENTREP1, ENTREP2, ENY2, EOGT, EOLA1, EOLA2, EP300, EP400, EPB41, EPB41L1, EPB41L3, EPB41L4A, EPB41L4B, EPB41L5, EPB42, EPC1, EPC2, EPCAM, EPDR1, EPGN, EPHA1, EPHA10, EPHA2, EPHA4, EPHA5, EPHA6, EPHB3, EPHB4, EPHB6, EPHX3, EPN1, EPN2, EPO, EPPK1, EPRS1, EPS15, EPS8, EPS8L2, EPS8L3, EPSTI1, EPYC, EQTN, ERAP1, ERAP2, ERAS, ERBB2, ERC1, ERC2, ERCC1, ERCC2, ERCC3, ERCC4, ERCC5, ERCC6, ERCC6L, ERCC6L2, ERCC8, EREG, ERF, ERG, ERG28, ERGIC3, ERI1, ERI3, ERICH1, ERICH3, ERICH4, ERICH6B, ERLEC1, ERLIN2, ERMAP, ERMARD, ERMN, ERMP1, ERN2, ERO1B, ERP27, ERP44, ERRFI1, ERV3-1, ERV3-1-ZNF117, ERVFRD-1, ERVH48-1, ERVMER34-1, ERVW-1, ESAM, ESD, ESPN, ESR1, ESRRB, ESS2, ESX1, ESYT2, ETAA1, ETDA, ETDB, ETDC, ETFA, ETFDH, ETFRF1, ETHE1, ETNK2, ETS1, ETS2, ETV1, ETV2, ETV5, ETV6, EVA1A, EVA1C, EVC, EVC2, EVI2A, EVI2B, EVL, EVPL, EVPLL, EVX1, EVX2, EWSR1, EXD1, EXD3, EXO1, EXOC2, EXOC3, EXOC3L1, EXOC3L2, EXOC3L4, EXOC4, EXOC6, EXOC6B, EXOC7, EXOC8, EXOSC10, EXOSC2, EXOSC3, EXOSC4, EXOSC5, EXOSC6, EXOSC8, EYS, EZH2, EZHIP, EZR

Column: Table_1.XLSX-Genes_no_dups_alphabetical-Unnamed_15; Table_1.XLSX-Genes_with_dups_alphabetical-Unnamed_15
Caption: and among those, 5% have ASD, 5% have intellectual disability, and 2.5% have epilepsy (**Supplementary Data**)  Click here for additional data file
Genes (533): AFF2, ATOSB, CIMIP2A, CIMIP2B, CIMIP2C, EEIG2, ENTREP1, ENTREP2, F10, F11, F11R, F12, F13A1, F13B, F2, F2R, F2RL1, F2RL2, F2RL3, F7, F8, F8A1, F8A2, F8A3, F9, FA2H, FAAH2, FAAP100, FAAP24, FABP12, FABP2, FABP4, FABP5, FABP6, FABP7, FABP9, FADD, FADS1, FADS2, FADS6, FAF2, FAH, FAHD1, FAHD2A, FAHD2B, FAIM, FAM107A, FAM110A, FAM110C, FAM120A, FAM120AOS, FAM120B, FAM120C, FAM124A, FAM131A, FAM131B, FAM131C, FAM133A, FAM133B, FAM135A, FAM135B, FAM13A, FAM13C, FAM149A, FAM151B, FAM153A, FAM156A, FAM156B, FAM161A, FAM162A, FAM163A, FAM163B, FAM167A, FAM168B, FAM170A, FAM170B, FAM171B, FAM174A, FAM174B, FAM174C, FAM178B, FAM180A, FAM184A, FAM185A, FAM187B, FAM193A, FAM193B, FAM199X, FAM209A, FAM209B, FAM20A, FAM20B, FAM20C, FAM216A, FAM216B, FAM217A, FAM217B, FAM219A, FAM219B, FAM220A, FAM221A, FAM221B, FAM222A, FAM227A, FAM227B, FAM228A, FAM228B, FAM229B, FAM234A, FAM234B, FAM236A, FAM236B, FAM236C, FAM236D, FAM237B, FAM240C, FAM241A, FAM246A, FAM246B, FAM246C, FAM25A, FAM25C, FAM25G, FAM32A, FAM3A, FAM3B, FAM3C, FAM3D, FAM43A, FAM47A, FAM47B, FAM47C, FAM47E, FAM47E-STBD1, FAM50A, FAM50B, FAM53A, FAM78A, FAM78B, FAM81A, FAM86B1, FAM86B2, FAM89A, FAM8A1, FAM90A1, FAM90A10, FAM90A14, FAM90A16, FAM90A17, FAM90A18, FAM90A19, FAM90A22, FAM90A23, FAM90A7, FAM90A8, FAM90A9, FAM91A1, FAM9A, FAM9B, FAM9C, FAN1, FANCA, FANCB, FANCC, FANCD2, FANCF, FANCG, FANCI, FANCL, FANCM, FAR1, FARP1, FARS2, FARSA, FAS, FASN, FASTK, FASTKD5, FAT1, FAT3, FAT4, FATE1, FAXC, FAXDC2, FBF1, FBL, FBLIM1, FBLL1, FBLN1, FBLN7, FBN1, FBN2, FBN3, FBP1, FBP2, FBRSL1, FBXL12, FBXL13, FBXL14, FBXL15, FBXL16, FBXL17, FBXL18, FBXL20, FBXL22, FBXL3, FBXL4, FBXL6, FBXL7, FBXL8, FBXO10, FBXO11, FBXO15, FBXO17, FBXO2, FBXO22, FBXO24, FBXO25, FBXO27, FBXO31, FBXO32, FBXO36, FBXO38, FBXO4, FBXO40, FBXO41, FBXO42, FBXO44, FBXO45, FBXO46, FBXO48, FBXO6, FBXO7, FBXO8, FBXW10, FBXW10B, FBXW11, FBXW2, FBXW4, FBXW5, FBXW9, FCAMR, FCER1A, FCER1G, FCGBP, FCGR1A, FCGR2A, FCGR2B, FCGR2C, FCGR3A, FCGR3B, FCHSD1, FCMR, FCN1, FCN2, FCRL1, FCRL2, FCRL3, FCRL4, FCRL5, FCRL6, FCRLA, FCRLB, FCSK, FDCSP, FDFT1, FDXR, FECH, FEM1B, FEM1C, FEN1, FER, FER1L5, FER1L6, FERD3L, FERMT1, FES, FEZ1, FEZF1, FEZF2, FFAR1, FFAR2, FFAR3, FFAR4, FGA, FGB, FGD1, FGD2, FGD3, FGD4, FGF1, FGF10, FGF12, FGF13, FGF14, FGF16, FGF17, FGF18, FGF20, FGF22, FGF23, FGF5, FGF6, FGF7, FGF9, FGFBP1, FGFBP2, FGFR1, FGFR2, FGFR3, FGFR4, FGFRL1, FGG, FGGY, FGL1, FGL2, FH, FHAD1, FHIP1B, FHIP2A, FHIP2B, FHIT, FHL1, FHL2, FHL3, FHL5, FHOD1, FHOD3, FIBCD1, FIBIN, FICD, FIG4, FIGLA, FIGNL1, FILIP1, FILIP1L, FIP1L1, FIS1, FITM1, FIZ1, FJX1, FKBP14, FKBP15, FKBP1A, FKBP1B, FKBP3, FKBP4, FKBP6, FKBP7, FKBP9, FKBPL, FKRP, FKTN, FLCN, FLG, FLI1, FLII, FLNA, FLNC, FLOT1, FLT4, FLVCR1, FLVCR2, FLYWCH1, FLYWCH2, FMC1, FMC1-LUC7L2, FMN2, FMO1, FMO2, FMO3, FMO4, FMO5, FMR1, FMR1NB, FN1, FN3K, FN3KRP, FNBP1, FNBP4, FNDC1, FNDC11, FNDC3A, FNDC3B, FNDC7, FNDC9, FNIP1, FNIP2, FNTA, FOCAD, FOLR1, FOSB, FOXA2, FOXA3, FOXB1, FOXB2, FOXC1, FOXC2, FOXD4L1, FOXD4L3, FOXD4L4, FOXD4L5, FOXD4L6, FOXE1, FOXF1, FOXF2, FOXG1, FOXH1, FOXI1, FOXI2, FOXJ1, FOXJ2, FOXJ3, FOXK1, FOXK2, FOXL1, FOXL2, FOXL2NB, FOXL3, FOXM1, FOXN1, FOXN2, FOXN4, FOXO1, FOXO3B, FOXO4, FOXO6, FOXP1, FOXP2, FOXP3, FOXQ1, FOXR1, FOXR2, FOXRED1, FOXRED2, FOXS1, FPGS, FPGT, FPGT-TNNI3K, FRA10AC1, FRAS1, FREM1, FREM2, FREM3, FRG1, FRG2, FRK, FRMD1, FRMD3, FRMD4A, FRMD4B, FRMD5, FRMD7, FRMPD1, FRMPD2, FRMPD3, FRMPD4, FRRS1, FRRS1L, FRY, FRYL, FRZB, FSCN1, FSCN2, FSCN3, FSD1L, FSD2, FSHB, FSHR, FSIP1, FSIP2, FSTL1, FSTL3, FSTL5, FTCD, FTHL17, FTMT, FTO, FTSJ1, FUBP1, FUBP3, FUNDC1, FUNDC2, FUOM, FURIN, FUT2, FUT7, FUT8, FXN, FXR1, FXYD1, FXYD2, FXYD3, FXYD4, FXYD5, FXYD6, FXYD6-FXYD2, FXYD7, FYB1, FYCO1, FYN, FYTTD1, FZD1, FZD10, FZD4, FZD6, FZD7, FZD8, FZD9, FZR1, HYCC1, MIMS1, MIMS2, POFUT3, RUMY1, RUMY3, RUMY4, SACK1A, SACK1C, SACK1E, SACK1G, SACK1H, SIRAL1, SIRAL2, SPATA31F1, SPATA31F3, TIMCC, TSLIG3A, TSLIG3B, TSLIG3C, VCF1, VCF2, ZBED8L

Column: Table_1.XLSX-Genes_no_dups_alphabetical-Unnamed_18; Table_1.XLSX-Genes_with_dups_alphabetical-Unnamed_18
Caption: and among those, 5% have ASD, 5% have intellectual disability, and 2.5% have epilepsy (**Supplementary Data**)  Click here for additional data file
Genes (584): DRC4, G0S2, G3BP2, G6PD, GAA, GAB1, GAB3, GAB4, GABARAPL1, GABARAPL2, GABBR2, GABPA, GABPB1, GABRA1, GABRA2, GABRA3, GABRA4, GABRA5, GABRA6, GABRB1, GABRB2, GABRB3, GABRD, GABRE, GABRG1, GABRG2, GABRG3, GABRP, GABRQ, GABRR1, GABRR2, GADD45A, GADD45G, GADD45GIP1, GADL1, GAGE1, GAGE10, GAGE12B, GAGE12C, GAGE12D, GAGE12E, GAGE12F, GAGE12G, GAGE12H, GAGE12I, GAGE12J, GAGE13, GAGE2A, GAGE2B, GAGE2C, GAGE2D, GAGE2E, GAGE8, GAK, GAL3ST1, GAL3ST2, GAL3ST4, GALC, GALK1, GALK2, GALM, GALNS, GALNT10, GALNT11, GALNT12, GALNT13, GALNT14, GALNT17, GALNT2, GALNT3, GALNT5, GALNT8, GALNTL5, GALNTL6, GALP, GALR1, GALR2, GALT, GAMT, GAN, GANAB, GANC, GAP43, GAPDH, GAPDHS, GAPVD1, GAREM2, GARIN1A, GARIN1B, GARIN2, GARIN4, GARNL3, GARRE1, GARS1, GART, GAS1, GAS2, GAS2L1, GAS6, GAS7, GASK1B, GATA1, GATA3, GATA4, GATA5, GATAD1, GATAD2A, GATAD2B, GATD1, GATD3, GATM, GBA2, GBE1, GBF1, GBGT1, GBP2, GBP4, GBP5, GBP6, GBP7, GBX1, GC, GCC1, GCC2, GCDH, GCFC2, GCGR, GCH1, GCHFR, GCK, GCM2, GCNA, GCNT1, GCNT2, GCNT3, GCNT7, GCSAML, GCSH, GDA, GDAP1, GDF1, GDF10, GDF2, GDF3, GDF5, GDF7, GDI1, GDNF, GDPD1, GDPD2, GDPD3, GDPGP1, GEMIN4, GEMIN5, GEMIN7, GEMIN8, GEN1, GET1, GET1-SH3BGR, GET3, GET4, GFER, GFI1B, GFM1, GFOD1, GFPT1, GFPT2, GFRA2, GFRA4, GFUS, GGA2, GGA3, GGACT, GGCT, GGH, GGN, GGNBP2, GGPS1, GGT1, GGT5, GGT6, GGT7, GGTLC1, GGTLC2, GGTLC3, GHITM, GHR, GHRHR, GHRL, GHSR, GID4, GID8, GIGYF1, GIMAP1, GIMAP1-GIMAP5, GIMAP2, GIMAP4, GIMAP5, GIMAP6, GIMAP7, GIMAP8, GIN1, GINS1, GINS2, GINS4, GIP, GIPC2, GIPC3, GIPR, GIT2, GJA10, GJA3, GJA5, GJA8, GJB1, GJB2, GJB6, GJB7, GJC2, GJC3, GJD2, GJD4, GK, GK3, GKAP1, GKN1, GKN2, GLA, GLB1, GLB1L2, GLB1L3, GLCCI1, GLCE, GLDC, GLDN, GLE1, GLG1, GLI2, GLI3, GLI4, GLIPR1, GLIPR1L1, GLIPR1L2, GLIPR2, GLIS1, GLIS3, GLMP, GLO1, GLOD4, GLOD5, GLRA2, GLRB, GLRX2, GLS, GLT1D1, GLT6D1, GLT8D2, GLTP, GLTPD2, GLUD1, GLUD2, GLYATL3, GMCL1, GMDS, GMEB2, GMFG, GMIP, GML, GMPR, GMPR2, GMPS, GNA11, GNA12, GNA13, GNA14, GNA15, GNAI1, GNAI3, GNAL, GNAQ, GNAS, GNAT2, GNAT3, GNAZ, GNB1, GNB1L, GNB2, GNB3, GNB4, GNB5, GNE, GNG10, GNG11, GNG12, GNG13, GNG2, GNG3, GNG4, GNG5B, GNG8, GNGT1, GNL2, GNL3L, GNMT, GNPAT, GNPDA1, GNPDA2, GNPTAB, GNPTG, GNRH1, GNRH2, GNRHR, GNS, GOLGA1, GOLGA2, GOLGA3, GOLGA4, GOLGA6A, GOLGA6B, GOLGA6C, GOLGA6D, GOLGA6L1, GOLGA6L2, GOLGA6L22, GOLGA6L24, GOLGA6L25, GOLGA6L26, GOLGA6L6, GOLGA6L7, GOLGA7, GOLGA8A, GOLGA8B, GOLGA8F, GOLGA8G, GOLGA8H, GOLGA8J, GOLGA8K, GOLGA8M, GOLGA8N, GOLGA8O, GOLGA8Q, GOLGA8R, GOLGA8S, GOLGA8T, GOLGB1, GOLIM4, GOLM1, GOLM2, GOLPH3, GOLT1A, GON4L, GOPC, GOT1L1, GP1BA, GP1BB, GP5, GP9, GPA33, GPAA1, GPALPP1, GPAM, GPAT2, GPAT3, GPAT4, GPATCH1, GPATCH3, GPBP1L1, GPC2, GPC3, GPC4, GPC5, GPC6, GPCPD1, GPD2, GPER1, GPHB5, GPHN, GPHRA, GPHRB, GPI, GPIHBP1, GPKOW, GPM6A, GPM6B, GPN2, GPN3, GPNMB, GPR101, GPR107, GPR119, GPR12, GPR132, GPR137B, GPR141, GPR142, GPR143, GPR146, GPR148, GPR149, GPR151, GPR152, GPR156, GPR157, GPR158, GPR15LG, GPR160, GPR161, GPR162, GPR17, GPR173, GPR174, GPR176, GPR179, GPR18, GPR180, GPR183, GPR19, GPR20, GPR21, GPR22, GPR31, GPR33, GPR34, GPR35, GPR37, GPR39, GPR4, GPR42, GPR45, GPR50, GPR52, GPR61, GPR63, GPR75, GPR75-ASB3, GPR78, GPR82, GPR85, GPRASP1, GPRASP2, GPRASP3, GPRC5A, GPRC5C, GPRC5D, GPRIN1, GPRIN2, GPRIN3, GPS1, GPS2, GPSM1, GPSM2, GPSM3, GPT, GPX4, GRAMD1A, GRAMD1B, GRAMD1C, GRAMD2A, GRAMD4, GRAP, GRAPL, GRB10, GRB2, GREB1, GREM1, GRHL1, GRHL3, GRHPR, GRIA1, GRIA2, GRIA3, GRID1, GRID2, GRID2IP, GRIFIN, GRIK1, GRIK4, GRIK5, GRIN1, GRIN2A, GRIN2B, GRIN2C, GRIN2D, GRIN3A, GRIN3B, GRINA, GRIP1, GRIPAP1, GRK1, GRK2, GRK3, GRK4, GRK5, GRK6, GRM1, GRM3, GRM5, GRM6, GRM7, GRM8, GRPEL1, GRPEL2, GRPR, GRSF1, GRTP1, GRWD1, GRXCR1, GRXCR2, GSAP, GSC2, GSDMD, GSDME, GSE1, GSG1, GSG1L, GSK3A, GSK3B, GSN, GSPT1, GSPT2, GSR, GSS, GSTCD, GSTK1, GSTM1, GSTM2, GSTM3, GSTM4, GSTM5, GSTO1, GSTO2, GSTP1, GSTT1, GSTT2, GSTT2B, GTF2A1L, GTF2A2, GTF2E1, GTF2E2, GTF2F2, GTF2H1, GTF2H2, GTF2H5, GTF2I, GTF2IRD1, GTF2IRD2, GTF2IRD2B, GTF3C1, GTF3C3, GTF3C4, GTF3C5, GTF3C6, GTPBP1, GTPBP10, GTPBP3, GTPBP4, GTPBP6, GTPBP8, GTSE1, GUCA1A, GUCA1B, GUCA2A, GUCA2B, GUCD1, GUCY1A1, GUCY1B1, GUCY2C, GUCY2D, GUCY2F, GUF1, GUK1, GULP1, GUSB, GXYLT1, GYG2, GYPA, GYPB, GYPC, GYPE, GZF1, GZMB, GZMH, LOC102724197, QTMAN

Column: Table_1.XLSX-Genes_no_dups_alphabetical-Unnamed_21; Table_1.XLSX-Genes_with_dups_alphabetical-Unnamed_21
Caption: and among those, 5% have ASD, 5% have intellectual disability, and 2.5% have epilepsy (**Supplementary Data**)  Click here for additional data file
Genes (352): FUT1, H1-1, H1-2, H1-3, H1-4, H1-6, H2AB1, H2AB2, H2AB3, H2AC25, H2AC4, H2AC6, H2AC7, H2AC8, H2AJ, H2AL3, H2AP, H2AX, H2AZ2, H2BC10, H2BC12L, H2BC18, H2BC26, H2BC3, H2BC4, H2BC5, H2BC6, H2BC7, H2BC8, H2BC9, H2BK1, H2BW1, H2BW2, H3-3B, H3-4, H3C1, H3C2, H3C3, H3C4, H3C6, H3C7, H3C8, H4C1, H4C2, H4C3, H4C4, H4C5, H4C6, H4C7, H4C8, H6PD, HABP2, HABP4, HACD1, HACD2, HACD3, HACD4, HACE1, HADHA, HADHB, HAGH, HAGHL, HAMP, HAND1, HAO1, HAPLN3, HAPLN4, HARBI1, HASPIN, HAT1, HAUS2, HAUS3, HAUS4, HAUS5, HAUS6, HAUS7, HAUS8, HAX1, HBA1, HBA2, HBD, HBEGF, HBM, HBP1, HBQ1, HBZ, HCCS, HCFC1, HCFC1R1, HCFC2, HCK, HCLS1, HCN1, HCN2, HCN4, HCST, HDAC10, HDAC2, HDAC3, HDAC4, HDAC6, HDAC8, HDAC9, HDC, HDDC3, HDGFL1, HDHD2, HDHD3, HDHD5, HDX, HEATR1, HEATR3, HEATR5A, HEBP1, HECA, HECTD1, HECW1, HECW2, HELLS, HELQ, HELT, HELZ, HELZ2, HEMGN, HENMT1, HEPACAM, HEPACAM2, HEPH, HEPN1, HERC1, HERC2, HERC3, HERC5, HERC6, HERPUD2, HES1, HES2, HES7, HEXA, HEXB, HEXD, HEYL, HFE, HGD, HGF, HGFAC, HGH1, HGS, HGSNAT, HHAT, HHEX, HHIP, HHIPL1, HHLA1, HIBADH, HIBCH, HIC1, HIC2, HID1, HIF1A, HIF3A, HIGD2A, HIKESHI, HILPDA, HINFP, HINT1, HINT2, HIP1, HIPK2, HIPK3, HIPK4, HIRA, HIRIP3, HIVEP1, HIVEP2, HIVEP3, HJURP, HJV, HK2, HK3, HLA-A, HLA-DQA1, HLA-DQB1, HLA-DRA, HLA-DRB1, HLA-DRB5, HLCS, HLX, HM13, HMBS, HMCN2, HMG20A, HMG20B, HMGB1, HMGB3, HMGCLL1, HMGCS1, HMGN1, HMGN2, HMGN3, HMGN5, HMGXB4, HMHB1, HMMR, HMOX1, HMX1, HNF1B, HNF4G, HNMT, HNRNPA1L2, HNRNPA2B1, HNRNPA3, HNRNPAB, HNRNPC, HNRNPCL1, HNRNPCL2, HNRNPCL3, HNRNPCL4, HNRNPD, HNRNPDL, HNRNPH1, HNRNPH2, HNRNPK, HNRNPL, HNRNPLL, HNRNPM, HNRNPU, HNRNPUL1, HNRNPUL2, HOMER1, HOMER2, HOOK2, HOOK3, HORMAD2, HOXA1, HOXA10, HOXA11, HOXA13, HOXA2, HOXA3, HOXA4, HOXA5, HOXA6, HOXA7, HOXA9, HOXD10, HOXD11, HOXD12, HOXD13, HOXD9, HPCAL1, HPCAL4, HPF1, HPGDS, HPN, HPRT1, HPS1, HPS3, HPS4, HPS5, HPSE, HPSE2, HPX, HR, HRCT1, HRH2, HRH3, HRH4, HRNR, HS1BP3, HS3ST1, HS3ST2, HS3ST3B1, HS3ST4, HS3ST5, HS3ST6, HS6ST1, HS6ST2, HS6ST3, HSBP1, HSBP1L1, HSCB, HSD11B1, HSD11B2, HSD17B10, HSD17B11, HSD17B12, HSD17B13, HSD17B2, HSD17B3, HSD17B4, HSD17B7, HSD17B8, HSDL1, HSDL2, HSF1, HSF2BP, HSF4, HSFX1, HSFX2, HSFX3, HSFX4, HSFY1, HSFY2, HSH2D, HSP90AA1, HSP90B1, HSPA12B, HSPA13, HSPA4L, HSPA5, HSPA6, HSPA8, HSPB1, HSPB3, HSPB6, HSPB7, HSPD1, HSPE1, HSPH1, HTATIP2, HTATSF1, HTN1, HTN3, HTR1B, HTR1E, HTR2A, HTR2C, HTR3C, HTR3D, HTR3E, HTR4, HTR5A, HTR7, HTRA2, HTRA3, HTRA4, HTT, HUNK, HUS1, HUS1B, HUWE1, HVCN1, HYAL4, HYCC1, HYDIN, HYI, HYKK, HYLS1, HYOU1, HYPK, IFT25

Column: Table_1.XLSX-Genes_no_dups_alphabetical-Unnamed_24; Table_1.XLSX-Genes_with_dups_alphabetical-Unnamed_24
Caption: and among those, 5% have ASD, 5% have intellectual disability, and 2.5% have epilepsy (**Supplementary Data**)  Click here for additional data file
Genes (310): DRC11, DRC11L, DRC9, IAH1, IARS1, IARS2, IBA57, IBSP, ICA1, ICE2, ICOSLG, ID1, ID2, ID4, IDH1, IDH2, IDH3A, IDH3B, IDH3G, IDI1, IDI2, IDNK, IDO1, IDO2, IDS, IDUA, IER2, IER3, IER3IP1, IER5, IER5L, IFFO1, IFI16, IFI44, IFI44L, IFIT2, IFITM1, IFITM2, IFITM3, IFITM5, IFNA1, IFNA10, IFNA13, IFNA14, IFNA16, IFNA17, IFNA2, IFNA21, IFNA4, IFNA5, IFNA6, IFNA7, IFNA8, IFNAR1, IFNAR2, IFNB1, IFNE, IFNGR2, IFNK, IFNL1, IFNL2, IFNL3, IFNW1, IFRD1, IFT140, IFT172, IFT22, IFT43, IFT46, IFT74, IFT81, IFT88, IFTAP, IGBP1, IGDCC3, IGDCC4, IGF1R, IGF2BP1, IGF2BP2, IGF2BP3, IGF2R, IGFALS, IGFBP1, IGFBP3, IGFBP7, IGFBPL1, IGFL1, IGFL2, IGFL3, IGFL4, IGFLR1, IGH, IGIP, IGL, IGLL1, IGLL5, IGSF1, IGSF10, IGSF11, IGSF21, IGSF22, IGSF23, IGSF5, IGSF6, IGSF8, IGSF9, IGSF9B, IK, IKBIP, IKBKB, IKBKE, IKBKG, IKZF1, IKZF2, IL10, IL10RA, IL10RB, IL11RA, IL12B, IL12RB2, IL13RA1, IL13RA2, IL15, IL16, IL17A, IL17B, IL17C, IL17D, IL17F, IL17RA, IL17RB, IL17REL, IL18R1, IL18RAP, IL19, IL1A, IL1B, IL1RAPL1, IL1RAPL2, IL1RN, IL20, IL21R, IL23R, IL24, IL27, IL2RG, IL3, IL31, IL31RA, IL32, IL33, IL33R, IL34, IL36A, IL36B, IL36G, IL36RN, IL37, IL38, IL3RA, IL4R, IL5RA, IL6, IL6ST, IL7R, IL9R, ILDR1, ILDR2, ILF2, ILK, ILRUN, IMMP1L, IMMP2L, IMMT, IMP3, IMP4, IMPA1, IMPA2, IMPACT, IMPDH1, IMPG1, INA, INAFM1, INCA1, INF2, ING1, ING2, ING3, ING4, INHBA, INHBB, INIP, INKA2, INMT, INO80, INO80B, INO80E, INPP1, INPP4B, INPP5A, INPP5B, INPP5E, INPP5J, INPP5K, INSIG1, INSL3, INSL4, INSL5, INSL6, INSM1, INSYN1, INSYN2A, INSYN2B, INTS1, INTS10, INTS12, INTS14, INTS15, INTS3, INTS5, INTS6, INTS6L, INTS7, INTU, INVS, IP6K3, IPMK, IPO11, IPO4, IPO5, IPPK, IQCB1, IQCE, IQCH, IQGAP1, IQGAP2, IQSEC1, IQSEC2, IQSEC3, IQUB, IRAG2, IRAK1, IRAK1BP1, IREB2, IRF2, IRF2BP1, IRF3, IRF4, IRF5, IRF6, IRF8, IRF9, IRGC, IRGQ, IRS2, IRS4, ISCA1, ISCU, ISG20, ISL2, ISLR, ISLR2, ISX, ISY1, ISY1-RAB43, ITCH, ITFG1, ITFG2, ITGA1, ITGA10, ITGA11, ITGA2, ITGA4, ITGA8, ITGA9, ITGAE, ITGAL, ITGAV, ITGB1, ITGB1BP1, ITGB1BP2, ITGB2, ITGB4, ITGB6, ITGB8, ITGBL1, ITIH2, ITIH5, ITIH6, ITK, ITLN1, ITLN2, ITM2A, ITM2B, ITPA, ITPKA, ITPKB, ITPKC, ITPR1, ITPR3, ITPRID1, ITPRID2, ITPRIP, ITPRIPL1, ITSN1, ITSN2, IVD, IWS1, IZUMO3, KLHL27

Column: Table_1.XLSX-Genes_no_dups_alphabetical-Unnamed_27; Table_1.XLSX-Genes_with_dups_alphabetical-Unnamed_27
Caption: and among those, 5% have ASD, 5% have intellectual disability, and 2.5% have epilepsy (**Supplementary Data**)  Click here for additional data file
Genes (31): JADE1, JADE3, JAG2, JAK1, JAK2, JAK3, JAKMIP1, JAKMIP2, JAM2, JAM3, JAML, JARID2, JAZF1, JCHAIN, JHY, JMJD1C, JMJD6, JMJD7, JMJD7-PLA2G4B, JMJD8, JMY, JOSD1, JPH1, JPH2, JPH3, JPT1, JPT2, JRK, JTB, JUNB, JUP

Column: Table_1.XLSX-Genes_no_dups_alphabetical-Unnamed_30; Table_1.XLSX-Genes_with_dups_alphabetical-Unnamed_30
Caption: and among those, 5% have ASD, 5% have intellectual disability, and 2.5% have epilepsy (**Supplementary Data**)  Click here for additional data file
Genes (318): BRD10, KANK1, KANK2, KANK3, KANSL1, KANSL1L, KANSL2, KANSL3, KANTR, KARS1, KAT14, KAT2B, KAT6A, KATNAL1, KATNAL2, KATNBL1, KATNIP, KAZN, KBTBD11, KBTBD12, KBTBD13, KBTBD2, KBTBD6, KBTBD7, KBTBD8, KCMF1, KCNA1, KCNA10, KCNA2, KCNA3, KCNA4, KCNA5, KCNA6, KCNAB2, KCNB1, KCNC1, KCNC2, KCNC4, KCND1, KCND2, KCND3, KCNE1, KCNE2, KCNE5, KCNF1, KCNG1, KCNG2, KCNG3, KCNG4, KCNH1, KCNH2, KCNH5, KCNH8, KCNIP1, KCNIP3, KCNJ1, KCNJ10, KCNJ11, KCNJ14, KCNJ15, KCNJ16, KCNJ2, KCNJ3, KCNJ4, KCNJ5, KCNJ6, KCNJ8, KCNJ9, KCNK1, KCNK12, KCNK16, KCNK17, KCNK3, KCNK6, KCNK9, KCNMA1, KCNMB1, KCNMB2, KCNMB3, KCNN2, KCNN4, KCNQ2, KCNQ3, KCNQ4, KCNQ5, KCNRG, KCNS3, KCNT1, KCNT2, KCNU1, KCNV1, KCNV2, KCP, KCTD10, KCTD12, KCTD13, KCTD15, KCTD16, KCTD19, KCTD2, KCTD3, KCTD4, KCTD5, KCTD7, KCTD9, KDELR1, KDELR2, KDELR3, KDF1, KDM1B, KDM2A, KDM2B, KDM4A, KDM4B, KDM4C, KDM5A, KDM5B, KDM5C, KDM5D, KDM6A, KDM7A, KDM8, KEL, KERA, KHDC1, KHDC1L, KHDC3L, KHDC4, KHDRBS2, KHDRBS3, KHK, KHNYN, KIAA0040, KIAA0232, KIAA0319L, KIAA0513, KIAA0930, KIAA1191, KIAA1210, KIAA1328, KIAA1549, KIAA1549L, KIAA1614, KIAA1671, KIAA1958, KIAA2012, KIAA2013, KICS2, KIDINS220, KIF11, KIF12, KIF13A, KIF13B, KIF14, KIF18A, KIF19, KIF1B, KIF1C, KIF21A, KIF22, KIF23, KIF24, KIF25, KIF26A, KIF26B, KIF27, KIF2A, KIF3B, KIF3C, KIF4A, KIF4B, KIF5B, KIF5C, KIF6, KIF7, KIFC1, KIFC2, KIN, KIRREL1, KIRREL2, KIRREL3, KISS1, KISS1R, KIZ, KL, KLB, KLC1, KLC3, KLF1, KLF10, KLF11, KLF12, KLF13, KLF14, KLF16, KLF4, KLF5, KLF8, KLF9, KLHDC10, KLHDC4, KLHDC7A, KLHDC7B, KLHDC8A, KLHDC9, KLHL1, KLHL13, KLHL15, KLHL2, KLHL20, KLHL21, KLHL22, KLHL24, KLHL25, KLHL29, KLHL3, KLHL33, KLHL34, KLHL36, KLHL38, KLHL4, KLHL6, KLHL7, KLHL8, KLHL9, KLK2, KLK4, KLKB1, KLLN, KLRB1, KLRC1, KLRC2, KLRC3, KLRC4, KLRC4-KLRK1, KLRD1, KLRF1, KLRF2, KLRG1, KLRG2, KLRK1, KMO, KMT2A, KMT2B, KMT2C, KMT2D, KMT2E, KMT5A, KMT5B, KNL1, KNSTRN, KPNA1, KPNA2, KPNA3, KPNA7, KPTN, KRABD3, KRABD4, KREMEN1, KREMEN2, KRIT1, KRR1, KRT6C, KRTAP10-1, KRTAP10-10, KRTAP10-11, KRTAP10-12, KRTAP10-2, KRTAP10-3, KRTAP10-4, KRTAP10-5, KRTAP10-6, KRTAP10-7, KRTAP10-8, KRTAP10-9, KRTAP11-1, KRTAP12-1, KRTAP12-2, KRTAP12-3, KRTAP12-4, KRTAP13-1, KRTAP13-2, KRTAP13-3, KRTAP13-4, KRTAP15-1, KRTAP19-1, KRTAP19-2, KRTAP19-3, KRTAP19-4, KRTAP19-5, KRTAP19-6, KRTAP19-7, KRTAP19-8, KRTAP20-1, KRTAP20-2, KRTAP20-3, KRTAP20-4, KRTAP21-1, KRTAP21-2, KRTAP21-3, KRTAP22-1, KRTAP22-2, KRTAP23-1, KRTAP24-1, KRTAP25-1, KRTAP26-1, KRTAP27-1, KRTAP6-1, KRTAP6-2, KRTAP6-3, KRTAP7-1, KRTAP8-1, KRTDAP, KTI12, KYAT1, KYNU, MATCAP1, MATCAP2

Column: Table_1.XLSX-Genes_no_dups_alphabetical-Unnamed_39; Table_1.XLSX-Genes_with_dups_alphabetical-Unnamed_39
Caption: and among those, 5% have ASD, 5% have intellectual disability, and 2.5% have epilepsy (**Supplementary Data**)  Click here for additional data file
Genes (543): ASPNAT, COXFA4, HEMK2, N4BP2, N4BP2L1, N4BP2L2, N4BP3, NAA10, NAA15, NAA16, NAA20, NAA35, NAA50, NAA60, NAAA, NAB1, NABP1, NACAD, NACC1, NACC2, NADK2, NADSYN1, NAE1, NAF1, NAGA, NAGK, NAGLU, NAIF1, NAIP, NALCN, NALF1, NALF2, NAMPT, NANOG, NANOGNB, NANOS2, NANOS3, NANP, NANS, NAP1L2, NAP1L3, NAP1L5, NAPA, NAPB, NAPEPLD, NAPG, NAPRT, NARF, NARS1, NASP, NAT1, NAT16, NAT2, NAT8, NAT9, NAV2, NAXD, NBAS, NBDY, NBEA, NBEAL1, NBPF1, NBPF10, NBPF11, NBPF12, NBPF14, NBPF15, NBPF20, NBPF4, NBPF6, NBPF8, NBPF9, NBR1, NCALD, NCAM2, NCAN, NCAPD2, NCAPD3, NCAPG2, NCAPH, NCAPH2, NCBP1, NCBP2, NCBP2AS2, NCBP2L, NCBP3, NCCRP1, NCDN, NCEH1, NCF1, NCK2, NCKAP1, NCKAP5, NCLN, NCOA1, NCOA4, NCOA6, NCOR1, NCR3LG1, NCS1, NCSTN, NDC1, NDC80, NDE1, NDFIP1, NDFIP2, NDN, NDOR1, NDP, NDRG1, NDRG2, NDST1, NDST3, NDUFA1, NDUFA13, NDUFA2, NDUFA5, NDUFA6, NDUFA7, NDUFA8, NDUFA9, NDUFAB1, NDUFAF1, NDUFAF2, NDUFAF4, NDUFAF8, NDUFB10, NDUFB11, NDUFB2, NDUFB4, NDUFB6, NDUFB9, NDUFC1, NDUFS2, NDUFS7, NDUFV1, NDUFV2, NDUFV3, NEB, NEBL, NECAB2, NECAB3, NECAP1, NECAP2, NECTIN1, NECTIN2, NECTIN4, NEDD4, NEDD4L, NEDD8, NEDD8-MDP1, NEDD9, NEFH, NEFL, NEFM, NEGR1, NEIL1, NEIL2, NEIL3, NEK1, NEK2, NEK3, NEK5, NEK6, NEK7, NELFA, NELFB, NELFCD, NELL1, NEMP2, NENF, NEO1, NETO1, NEU4, NEURL1, NEURL3, NEURL4, NEUROD1, NEUROD2, NEUROD6, NEUROG2, NEXMIF, NEXN, NF1, NF2, NFAM1, NFASC, NFAT5, NFATC1, NFATC2, NFATC2IP, NFATC4, NFE2L2, NFE2L3, NFIA, NFIB, NFIC, NFIL3, NFILZ, NFIX, NFKB1, NFKB2, NFKBIB, NFKBID, NFKBIZ, NFRKB, NFS1, NFU1, NFX1, NFXL1, NFYB, NGLY1, NGRN, NHLH1, NHLRC1, NHLRC3, NHLRC4, NHP2, NHS, NHSL2, NIBAN2, NID1, NIFK, NINJ1, NINJ2, NINL, NIPA1, NIPA2, NIPAL1, NIPAL4, NIPBL, NIPSNAP1, NIPSNAP2, NIPSNAP3A, NIPSNAP3B, NIT1, NKAIN1, NKAIN2, NKAIN3, NKAIN4, NKAP, NKIRAS1, NKPD1, NKRF, NKTR, NKX1-1, NKX2-1, NKX2-2, NKX2-4, NKX2-5, NKX2-6, NKX2-8, NKX3-1, NKX6-1, NKX6-2, NKX6-3, NLGN1, NLGN3, NLGN4X, NLGN4Y, NLRC3, NLRC4, NLRP1, NLRP10, NLRP11, NLRP12, NLRP13, NLRP2B, NLRP3, NLRP4, NLRP5, NLRP6, NLRP8, NLRP9, NLRX1, NMB, NME3, NME4, NME6, NME7, NME8, NMI, NMNAT1, NMNAT3, NMRK1, NMS, NNT, NOB1, NOBOX, NOC3L, NOC4L, NOCT, NOD1, NOL10, NOL11, NOL3, NOL4, NOL4L, NOL6, NOL7, NOL8, NOL9, NOM1, NOMO1, NOMO2, NOMO3, NONO, NOP10, NOP14, NOP16, NOP2, NOP53, NOP56, NOP58, NOP9, NOPCHAP1, NOS1, NOS1AP, NOS3, NOTCH1, NOTCH2NLA, NOTCH2NLB, NOTCH4, NOTO, NOTUM, NOVA2, NOX1, NOX5, NOXA1, NOXO1, NPAP1, NPAS1, NPAS2, NPAS3, NPAS4, NPB, NPBWR1, NPBWR2, NPC1L1, NPDC1, NPEPL1, NPFFR2, NPHP1, NPHP4, NPHS1, NPHS2, NPIPA1, NPIPA2, NPIPA5, NPIPA7, NPIPA8, NPIPA9, NPIPB11, NPIPB12, NPIPB13, NPIPB4, NPIPB5, NPIPB6, NPIPB7, NPIPB8, NPIPB9, NPLOC4, NPM1, NPM2, NPPA, NPPB, NPPC, NPR1, NPR2, NPR3, NPRL3, NPS, NPSR1, NPTN, NPTX1, NPTX2, NPTXR, NPVF, NPW, NPY, NPY1R, NPY2R, NPY4R, NPY4R2, NPY5R, NQO1, NQO2, NR0B1, NR0B2, NR1D2, NR1I2, NR1I3, NR2C2AP, NR2E3, NR2F1, NR2F2, NR2F6, NR3C1, NR3C2, NR4A2, NR4A3, NR5A1, NR5A2, NR6A1, NRAP, NRARP, NRBP2, NRCAM, NRDC, NREP, NRF1, NRG1, NRG3, NRG4, NRGN, NRIP1, NRIP2, NRK, NRL, NRN1, NRP1, NRP2, NRROS, NRSN2, NRXN1, NRXN2, NRXN3, NSD1, NSD2, NSD3, NSDHL, NSF, NSFL1C, NSG1, NSL1, NSMCE1, NSMCE2, NSMCE3, NSMF, NSUN2, NSUN5, NSUN6, NT5C, NT5C1A, NT5C1B, NT5C1B-RDH14, NT5C2, NT5C3A, NT5DC1, NT5DC3, NT5DC4, NT5E, NT5M, NTAN1, NTAQ1, NTF3, NTHL1, NTM, NTMT1, NTN1, NTN3, NTN5, NTNG1, NTNG2, NTPCR, NTRK2, NTRK3, NTSR1, NTSR2, NUAK1, NUAK2, NUB1, NUBP1, NUBP2, NUBPL, NUCB2, NUCKS1, NUDC, NUDCD1, NUDCD2, NUDCD3, NUDT1, NUDT10, NUDT11, NUDT12, NUDT14, NUDT15, NUDT17, NUDT18, NUDT19, NUDT2, NUDT4B, NUDT5, NUDT7, NUDT8, NUDT9, NUF2, NUFIP1, NUMBL, NUP153, NUP155, NUP160, NUP188, NUP205, NUP210L, NUP214, NUP35, NUP37, NUP42, NUP50, NUP54, NUP58, NUP62CL, NUP85, NUP88, NUP98, NUPR1, NUPR2, NUS1, NUSAP1, NUTM1, NUTM2A, NUTM2D, NUTM2E, NUTM2F, NUTM2G, NVL, NWD1, NXF1, NXF2, NXF2B, NXF3, NXN, NXNL2, NXPE3, NXPH1, NXPH2, NXT1, NXT2, NYAP1, NYNRIN, NYX, RMP64
